Source: Rummagene, which extracts columns of genes from supplementary tables. Genes are given as human symbols even where the study used another organism, and not in the table's order.

Genes (13): CD36 CDC42 CDC7 CDH1 CDH5 CTNNA1 ITGAV LPL PCK1 PECAM1 PPARGC1A RXRA STRADA
Column: oncotarget-08-5160.nxml--Gene
Caption: than the individual association of any of the genes that form the circuit. Table **5**  Circuits which are most significantly associated to survival than their constituent genesCDC7PPARGC1APCK1LPLRXRACDH5CTNNA1CD36ITGAVPECAM1CDH1STRADACDC42

Paper: PMC5354899
